Paper: PMC12041853
Gene lists read by software from the paper's tables and supplementary files (Rummagene). Names were converted to human gene symbols, whatever the organism studied; row order is not kept.

Column: RA-015-D5RA01932J-s001.pdf-0-Primer_name
Genes (5): CD86 GAPDH MRC1 RUNX2 SPP1
